Gene lists read by software from the paper's tables and supplementary files (Rummagene). Names were converted to human gene symbols, whatever the organism studied; row order is not kept.

Genes (10): ACADVL, ARF4, DEFA3, ERO1A, GAPDHS, GNAS, MYH1, MYH3, PRCP, RHOG
Column: 12964_2025_2435_MOESM1_ESM.docx-0-Gene_Symbol

Genes (115): ADH5, ADK, ADSS2, AKR7A2, ALOX5, ANXA4, ANXA5, APBB1IP, APEX1, APMAP, ARF3, ARL8A, AZU1, CALR, CANX, CAPN1, CAPNS1, CEACAM8, CLMP, CNN2, COTL1, CPNE1, CPNE3, CPPED1, CTSS, CYBB, CYP4F3, DHRS7, DYSF, EFHD2, ENO2, EZR, G6PD, GCA, GDI1, GGCT, GLIPR2, GLOD4, GLRX, GMFG, GNAI2, GNB1, GNB2, GSR, GSTO1, HBD, HK3, HNRNPA1, HNRNPA2B1, HNRNPUL2, HPRT1, HSP90AB1, HSPA5, IQGAP1, ITGB2, LDHB, LMAN2, MACROH2A1, MAPK1, MCEMP1, MMP8, MYL12B, NAPRT, NCF4, NME2, NUTF2, OLFM4, P4HB, PADI4, PARK7, PGM1, PGM2, PPP1CA, PRDX2, PRDX3, PSMA6, PSMB9, PTPRC, PYGL, RAB10, RAB14, RAB27A, RAB2A, RAB8B, RAC3, RALA, RAP1B, RETN, RHOA, RIPOR2, RNH1, RP2, RTN3, RTN4, S100A11, S100A4, S100A6, S100P, SEPTIN6, SERPINB1, SERPINB10, SLC4A1, SPTBN1, TAGLN2, TLN1, UBA1, UBE2V1, UBE2V2, UGP2, VCL, VDAC1, VDAC3, VPS35, YWHAB, YWHAH
Column: 12964_2025_2435_MOESM1_ESM.docx-1-Gene_Symbol

Genes (8): ARL8B, CPNE2, DDX39A, FGR, KRT19, LYN, RAB1A, RAP1A
Column: 12964_2025_2435_MOESM1_ESM.docx-2-Gene_Symbol

Paper: PMC12560487
